Paper: PMC11749665 (part 3 of 8)
Source: Rummagene, which extracts columns of genes from supplementary tables. Genes are given as human symbols even where the study used another organism, and not in the table's order.

Column: lnac037_suppl_Supplementary_Table_S3.xlsx-scMarker-Fibroblast_GEM_high
Genes (1936): ABCA1, ABCC1, ABCD3, ABCE1, ABCF1, ABCF2, ABHD17B, ABL1, ABL2, ABR, ABT1, ABTB2, ACER3, ACKR1, ACSL3, ACSL4, ACTA2, ACTG2, ACTN1, ACTN4, ACTR3, ACVR1, ADAM17, ADAMTS1, ADAMTS4, ADAMTS9, ADGRE5, ADGRG1, ADIRF, ADM, ADNP, ADNP2, ADO, ADPRHL1, ADRA2A, ADRA2C, ADRM1, ADSS2, AEBP1, AEBP2, AEN, AFDN, AFF1, AFF4, AGAP3, AGO2, AGO3, AGPAT5, AHCTF1, AHCYL1, AHR, AK2, AK6, AKAP1, AKAP12, AKIRIN1, AKIRIN2, AKR1C1, ALDH3A2, ALG13, ALKAL2, ALKBH5, ALYREF, AMD1, AMFR, AMMECR1L, AMOTL1, ANGPT2, ANKLE2, ANKRD10, ANKRD11, ANKRD12, ANKRD13C, ANKRD28, ANKRD40, ANO6, ANP32B, ANP32E, ANPEP, ANXA5, AP1AR, AP1G1, AP1S2, APEX1, API5, APOD, APOLD1, ARC, ARCN1, ARF1, ARF6, ARFGAP3, ARHGAP21, ARHGAP23, ARHGAP5, ARHGEF12, ARHGEF2, ARID4B, ARID5A, ARID5B, ARIH1, ARIH2, ARL4C, ARL6IP1, ARL8B, ARPC5L, ARPP19, ARRDC3, ARSG, ASAP1, ASH1L, ASXL1, ASXL2, ATF1, ATF4, ATF6, ATG101, ATL2, ATN1, ATP11C, ATP13A3, ATP1A1, ATP1B1, ATP1B3, ATP2A2, ATP2B4, ATP5F1B, ATP6V0B, ATP6V0D1, ATP6V1B2, ATP6V1D, ATP6V1G1, ATP8B2, ATXN1, ATXN1L, AVPR1A, AXL, AZIN1, B2M, B3GNT2, B3GNT5, B4GALT1, B4GALT5, BACH1, BACH2, BAG1, BAG3, BAG5, BAZ1A, BAZ2A, BCAP29, BCAR1, BCAR3, BCAS2, BCCIP, BCL10, BCL6, BCL7B, BCL9L, BCLAF1, BCOR, BDKRB2, BHLHE40, BHLHE41, BICD2, BICRAL, BIRC2, BIRC3, BLOC1S6, BMERB1, BMP2, BMP2K, BMPR2, BNIP2, BNIP3L, BPNT2, BRAF, BRD1, BRD2, BRD4, BRIX1, BRPF3, BTAF1, BTBD7, BTF3L4, BTG1, BTG3, BYSL, BZW1, BZW2, C11orf96, C12orf75, C1QBP, C1orf198, C3orf52, C5orf24, C9orf72, CA12, CAB39, CACNA1G, CALD1, CAMK2N1, CAMSAP1, CAMSAP2, CAMTA1, CAMTA2, CANX, CAPN2, CAPRIN1, CAST, CAV1, CAV2, CAVIN1, CBFB, CBL, CBLL1, CBX4, CCDC47, CCDC71L, CCDC86, CCDC93, CCL2, CCL3L3, CCL4L2, CCN5, CCND2, CCNH, CCNI, CCNK, CCNT1, CCT2, CCT3, CCT5, CCT6A, CD276, CD44, CD55, CD59, CD63, CD83, CD9, CD93, CDC42, CDC42EP2, CDC42EP3, CDC42EP4, CDC42SE1, CDC73, CDH11, CDH13, CDK12, CDK13, CDK17, CDKN1A, CDR2, CDV3, CEBPB, CEBPD, CEBPG, CEBPZ, CELF1, CEMIP2, CERS6, CERT1, CFLAR, CHCHD2, CHD1, CHD2, CHD4, CHIC2, CHMP1B, CHMP2B, CHMP4B, CHST11, CHST15, CHST7, CHSY1, CHTOP, CHUK, CIPC, CISH, CKB, CKS2, CLCF1, CLDND1, CLEC2B, CLIC2, CLIC4, CLINT1, CLIP1, CLK1, CLMP, CLN8, CLP1, CLTB, CLTC, CMC2, CMIP, CMPK1, CMSS1, CNBP, CNN1, CNN3, CNOT1, CNOT2, CNOT9, CNST, COA7, COL12A1, COL18A1, COL27A1, COL4A1, COL4A2, COL4A5, COPS2, COPS3, COPS8, COQ10B, CORO1C, CPD, CPEB2, CPEB4, CPNE8, CPSF6, CRABP2, CREB3L1, CREB3L2, CREBBP, CREBRF, CREBZF, CREM, CRIM1, CRISPLD2, CRK, CRTC2, CRTC3, CRY1, CRYAB, CS, CSDE1, CSF3, CSGALNACT2, CSNK1A1, CSNK1D, CSNK1E, CSNK2A2, CSRNP1, CSRNP2, CSRP1, CTBP2, CTH, CTNNA1, CTNNAL1, CTNNB1, CTPS1, CTR9, CTSB, CTSK, CTSL, CUL1, CUL3, CUL4A, CUX1, CWC25, CXCL1, CXCL2, CXCL3, CXCL8, CXXC5, CYCS, CYLD, CYP1B1, CYP26B1, CYRIA, CYSTM1, CYTH1, DACT1, DAZAP1, DAZAP2, DCAF1, DCAF12, DCAF13, DCBLD1, DCHS1, DCTPP1, DDI2, DDX18, DDX21, DDX24, DDX39A, DDX3X, DDX5, DDX6, DEGS1, DEK, DENND4A, DENND5A, DENR, DERL1, DES, DHX15, DHX33, DHX36, DHX9, DIDO1, DIMT1, DIO2, DIO3, DIP2C, DIPK2A, DIRAS3, DIXDC1, DKC1, DKK1, DKK3, DLGAP4, DLL1, DNAJA2, DNAJA4, DNAJB6, DNAJB9, DNAJC2, DNAJC21, DNAJC3, DNAJC8, DNM1L, DNMBP, DNTTIP2, DOT1L, DPH2, DPH3, DR1, DRAM1, DRC9, DSE, DST, DSTN, DUSP1, DUSP14, DUSP5, DUSP7, DYNLL2, DYNLT3, DYRK1A, DYRK3, E2F6, EAF1, EBNA1BP2, ECPAS, EDNRA, EDNRB, EEA1, EEF1A1, EEF2, EFHD1, EFHD2, EFNB1, EFNB2, EGFR, EGLN1, EGR3, EHD1, EHD4, EIF1, EIF1AD, EIF1AX, EIF1B, EIF2AK3, EIF2S1, EIF3A, EIF3B, EIF3J, EIF4A3, EIF4B, EIF4E, EIF4G1, EIF4G2, EIF4H, EIF5, EIF5A, EIF5B, EIF6, ELAVL1, ELF1, ELF4, ELK3, ELL, ELL2, ELOA, ELOC, ELOVL5, EMD, EMP1, EMP2, EMX2, ENAH, ENC1, ENO1, EOGT, EP300, EPAS1, EPHA2, EPOP, EPS8, ERBIN, ERC1, ERF, ERI1, ERN1, ERO1A, ERO1B, ERRFI1, ESR1, ESYT2, ETF1, ETS1, ETS2, ETV3, EWSR1, EXOSC4, EXOSC6, EZR, FADS3, FAM107B, FAM13B, FAM171B, FAM177B, FAM180A, FAM199X, FAM241A, FAM91A1, FAR1, FASN, FASTKD2, FAU, FBL, FBLIM1, FBRS, FBXL3, FBXO11, FBXO30, FBXO32, FBXO33, FEM1B, FEM1C, FERMT2, FGF2, FGFR1, FGFRL1, FHL2, FJX1, FKBP4, FLNA, FLNC, FLT1, FNBP1, FNBP4, FNDC3A, FNDC3B, FNIP2, FOSB, FOSL1, FOSL2, FOXC1, FOXC2, FOXF1, FOXK1, FOXK2, FOXL2, FOXO1, FOXO3, FRMD6, FTH1, FUBP3, FUNDC2, FURIN, FYN, FYTTD1, FZD1, FZD10, FZD7, G3BP1, G3BP2, GABARAPL1, GABPB1, GADD45A, GADD45B, GADD45G, GAN, GAPVD1, GART, GATA2, GATAD2A, GATAD2B, GBE1, GCH1, GCLM, GCNA, GEM, GFPT2, GJA1, GJA4, GJC1, GLA, GLIPR1, GLIS2, GLIS3, GLRX, GLRX5, GLS, GLUD1, GNA11, GNA12, GNA13, GNAQ, GNAS, GNB1, GNG12, GNL1, GNL2, GNL3, GOLGA4, GOLGA7, GOLPH3, GOLT1B, GPATCH4, GPBP1, GPNMB, GPR137B, GPRC5A, GRB2, GREM1, GRPEL1, GRWD1, GSE1, GSPT1, GSTO1, GTF2IRD1, GTF3C4, GTPBP4, GZF1, H2AZ1, H3-3B, HAND2, HAPSTR1, HBEGF, HBP1, HDAC2, HDGF, HEATR1, HECA, HERPUD1, HEXIM1, HIF1A, HIP1, HIPK1, HIPK2, HIPK3, HIRA, HIVEP2, HK1, HK2, HLA-A, HLA-B, HLA-DRB5, HLA-E, HMGA1, HMOX1, HNRNPA0, HNRNPA1, HNRNPA2B1, HNRNPA3, HNRNPAB, HNRNPC, HNRNPF, HNRNPH1, HNRNPH3, HNRNPK, HNRNPM, HNRNPU, HOMER1, HOOK3, HPCAL1, HRH1, HS3ST2, HSP90AA1, HSP90AB1, HSPA13, HSPA14, HSPA4, HSPA5, HSPA9, HSPB1, HSPB8, HSPD1, HSPE1, HSPH1, HUWE1, HYCC1, IARS1, ICAM1, ID4, IDH3A, IDI1, IDS, IER3, IER5, IFI16, IFRD1, IFRD2, IGF1R, IGFBP4, IGFBP7, IKZF5, IL1R1, IL33R, IL6, IL6R, IL6ST, ILF2, ILF3, ILRUN, IMP4, INAFM2, INHBA, INHBB, INSIG1, INSR, IPMK, IPO5, IPO7, IQGAP1, IRF2BP2, IRF2BPL, IRF4, IRS2, ISCA1, ISG20, ISG20L2, IST1, ITGA2, ITGA5, ITGA6, ITGA8, ITGA9, ITGAV, ITGB1, ITPK1, ITPKB, ITPKC, ITPRID2, ITPRIP, ITPRIPL2, IVNS1ABP, IWS1, JAG1, JAK1, JMJD1C, JMY, JOSD1, JUND, KAT6A, KBTBD2, KCMF1, KCNE4, KCNK1, KCNK3, KCNK6, KCNMA1, KCTD20, KDM2A, KDM5B, KDM5C, KDM6A, KDM6B, KDM7A, KDSR, KHDC4, KHDRBS1, KHDRBS3, KHSRP, KIAA0232, KIAA0930, KIAA1191, KIF13A, KIF1B, KIF21A, KIF5B, KIRREL1, KITLG, KLF10, KLF11, KLF13, KLF3, KLF4, KLF6, KLF9, KLHL15, KLHL21, KLHL42, KMT2A, KMT2C, KPNA1, KPNA2, KPNA4, KPNA6, KPNB1, KRT17, KTI12, KTN1, LAPTM4B, LARP1, LARP4, LARP4B, LATS2, LBH, LBR, LDAF1, LDHA, LDLR, LDLRAD4, LEMD3, LGALS8, LHFPL2, LIF, LIMS1, LITAF, LMNA, LONRF1, LONRF2, LPP, LRATD1, LRCH1, LRIG1, LRPPRC, LRRC15, LRRC32, LRRC41, LRRC58, LRRC59, LRRC8A, LRRFIP1, LRRFIP2, LSM14A, LTBP1, LTBP2, LUC7L2, LUZP1, LYAR, LYPD3, MACF1, MACO1, MAFB, MAFF, MAFG, MAFK, MAK16, MAMLD1, MAP1B, MAP1LC3B, MAP1LC3B2, MAP2K1, MAP2K3, MAP3K2, MAP3K8, MAP4K4, MAP4K5, MAP7D1, MAPK1, MAPK1IP1L, MAPK6, MAPK8, MAPKAPK2, MAPRE1, MARCHF5, MARCKSL1, MASP1, MAT2A, MATR3, MAX, MBD2, MCAM, MCC, MCL1, MCMBP, MDM2, MDN1, MECP2, MED13, MED13L, MED17, MEDAG, MEF2D, MEPCE, METAP2, METRNL, METTL1, MEX3C, MEX3D, MFHAS1, MFSD2A, MGAT2, MIB1, MICAL2, MICOS10, MIDEAS, MIDN, MIER1, MIMS1, MIS12, MITF, MKNK2, MLLT1, MLPH, MLXIP, MMP19, MMP2, MN1, MOAP1, MOB1A, MOB1B, MORC3, MORF4L2, MOSMO, MPRIP, MPZL1, MRFAP1, MRPL14, MRPL32, MRPL36, MRPL47, MRTO4, MSANTD3, MSH6, MSL1, MSL2, MSN, MSRB3, MSX1, MT-ATP6, MT-CO1, MT-CO2, MT-CYB, MT-ND1, MT-ND2, MT-ND3, MT-ND4, MT1A, MT1E, MT1X, MT2A, MTDH, MTHFD2, MTMR10, MTPAP, MTPN, MTRF1L, MTRR, MTURN, MXD1, MXI1, MYADM, MYC, MYH11, MYH9, MYL6, MYL9, MYLIP, MYLK, MYO1E, MYO9B, NAA15, NAA20, NAA50, NACA, NAF1, NAMPT, NAP1L1, NASP, NAV2, NBL1, NBPF11, NBPF14, NBPF19, NCAM1, NCBP2, NCKAP1, NCOA1, NCOA4, NCS1, NDRG1, NDUFAF4, NEFM, NEK7, NET1, NFAT5, NFATC1, NFATC2, NFE2L2, NFIL3, NFKB1, NFKB2, NFKBIA, NFKBIB, NGDN, NHS, NIBAN2, NIFK, NINJ1, NIP7, NIPBL, NKX3-1, NLRP1, NMB, NMD3, NOL10, NOLC1, NOP14, NOP16, NOP2, NOP56, NOP58, NOTCH2, NPC1, NPM1, NPR2, NPTN, NR1D1, NR2F2, NR4A1, NR4A2, NR4A3, NRIP1, NRP2, NSUN2, NT5DC3, NTF3, NTN1, NUCLEOLIN, NUDT11, NUDT4, NUFIP2, NUMBL, NUP153, NUP50, NUP58, NUP88, NUP98, NUS1, NXF1, NXT1, OAT, ODC1, OGFOD1, OGT, OPA3, OSBP, OSBPL8, OSER1, OTUD4, OTULINL, OXSR1, P3H2, PA2G4, PABPC1, PABPC4, PAEP, PAFAH1B1, PAK1IP1, PAK2, PALLD, PALS1, PAM, PANK3, PANX1, PAPOLA, PAPPA, PARM1, PAWR, PAXBP1, PBRM1, PCBP1, PCBP2, PCGF5, PCP4, PDCD2, PDE12, PDE4B, PDE8A, PDE8B, PDGFA, PDGFC, PDGFRB, PDK4, PDLIM4, PDLIM5, PDP1, PDPN, PDPR, PDS5A, PDXDC1, PDZD8, PEA15, PEAK1, PELI1, PELI2, PER2, PERP, PEX5, PFDN2, PFKFB3, PFN1, PGAP1, PGBD5, PGM2L1, PGR, PGRMC1, PHC2, PHF1, PHF10, PHF23, PHLDA1, PHLDA2, PHLDB2, PHLPP2, PI15, PI4K2A, PI4KB, PICALM, PIK3R3, PIKFYVE, PIM1, PIM3, PIP5K1A, PITHD1, PITPNA, PITPNB, PITPNC1, PKIG, PLAA, PLAU, PLAUR, PLEC, PLEKHA3, PLEKHB2, PLEKHM2, PLEKHO1, PLIN2, PLK2, PLK3, PLN, PLP2, PLPP3, PMAIP1, PMEPA1, PNMA1, PNO1, PNP, PNPLA8, PNRC1, PNRC2, POGK, POLE3, POLR1B, POLR1C, POLR1E, POLR1F, POLR2A, POM121, POM121C, PPA1, PPARD, PPAT, PPIA, PPM1A, PPM1B, PPM1G, PPM1L, PPP1CB, PPP1CC, PPP1R12B, PPP1R12C, PPP1R15B, PPP1R18, PPP1R2, PPP1R3C, PPP2CA, PPP2CB, PPP2R1B, PPP3R1, PPP4R2, PPP4R3A, PPP4R3B, PPP6C, PPP6R3, PPRC1, PPTC7, PRCC, PRDM1, PRDM2, PRDX1, PRELID3B, PRICKLE2, PRKAR1A, PRKAR2A, PRKCE, PRLR, PRMT1, PRNP, PRP4K, PRPF38B, PRPF40A, PRPS1, PRPS2, PRRC2B, PRRC2C, PRRX1, PRXL2C, PSMC4, PSMD11, PSMD12, PSMD2, PSMD6, PSME3, PSME4, PSMG1, PTBP1, PTBP3, PTCHD1, PTDSS1, PTGDS, PTGER2, PTGES, PTGES3, PTGS2, PTHLH, PTMA, PTP4A1, PTP4A2, PTPN1, PTPN11, PTPN12, PTPRE, PTRH2, PUM1, PUM2, PURA, PURB, PWWP3B, PXDC1, PXK, PYGO1, QKI, QRICH1, QTRT2, RAB10, RAB11FIP5, RAB12, RAB18, RAB1A, RAB21, RAB22A, RAB31, RAB5A, RAB6A, RAB7A, RABEP1, RABGEF1, RABGGTB, RAC1, RAD23B, RAI1, RAI14, RAI2, RALGAPA1, RAMP1, RAN, RANBP2, RAP1B, RAP2A, RAPGEF2, RAPH1, RARA, RASA3, RASD1, RASD2, RASL11A, RASSF3, RASSF8, RB1, RB1CC1, RBBP6, RBM12, RBM14, RBM15, RBM15B, RBM24, RBM25, RBM27, RBM39, RBM7, RBM8A, RBMS1, RBPMS, RC3H1, RCAN1, RCC1, RCC2, RCL1, RCOR1, REEP3, REEP5, REL, RELA, RELB, RELT, RERE, REST, RETREG1, RFK, RGCC, RGMB, RGS5, RHEB, RHOB, RHOF, RHOQ, RIF1, RIN2, RIOK3, RIPOR1, RLF, RLIM, RMND5A, RND3, RNF10, RNF103, RNF11, RNF138, RNF139, RNF149, RNF152, RNF168, RNF19B, RNF4, RNF6, RNPS1, ROCK1, RORA, RORB, RP2, RPF2, RPL18, RPL21, RPL23A, RPL24, RPL30, RPL35A, RPL36AL, RPL38, RPL4, RPL41, RPL9, RPLP1, RPN1, RPRD1A, RPS16, RPS17, RPS24, RPS27A, RPS4X, RPS6KA3, RPS6KB1, RRAD, RRAGC, RRAS2, RRN3, RRP12, RRP15, RRP1B, RRP9, RRS1, RSBN1, RSL1D1, RSL24D1, RSPRY1, RTL6, RTN4, RUBCNL, RUNX1, RYBP, S100A16, S100A2, S100A6, S1PR3, SAA1, SACS, SAFB2, SALL1, SAMD1, SAMD4A, SAMD8, SAR1A, SART3, SAT1, SAV1, SBDS, SBNO1, SCAF11, SCAF4, SCGB2A1, SCHIP1, SCML1, SCYL2, SDC2, SDC3, SDC4, SDCBP, SDE2, SEC16A, SEC24A, SEH1L, SELE, SELENOK, SELENOT, SEMA4C, SEPHS2, SEPTIN9, SERBP1, SERINC1, SERP1, SERPINB9, SERPINE1, SERPINE2, SERTAD1, SERTAD2, SERTM1, SET, SETD1B, SETD7, SETX, SF1, SF3A1, SF3A3, SFPQ, SFRP1, SFRP4, SGIP1, SGK1, SGMS2, SGPP1, SH2B3, SH3BP4, SH3PXD2A, SH3PXD2B, SHB, SHISAL1, SIAH1, SIAH2, SIK2, SIK3, SIN3A, SIPA1L2, SIRT1, SKI, SKIL, SLBP, SLC12A2, SLC16A1, SLC18A2, SLC19A2, SLC1A5, SLC20A1, SLC22A3, SLC25A19, SLC25A3, SLC25A32, SLC25A33, SLC25A37, SLC25A44, SLC25A5, SLC29A1, SLC2A1, SLC2A13, SLC2A3, SLC30A1, SLC30A7, SLC35F2, SLC36A4, SLC37A3, SLC38A1, SLC38A2, SLC39A14, SLC3A2, SLC41A1, SLC43A3, SLC47A1, SLC4A7, SLC6A6, SLC6A8, SLC71A1, SLC7A1, SLC7A2, SLC7A5, SLC7A6, SLC7A8, SLC9A1, SLC9B2, SLK, SLMAP, SLTM, SMAD3, SMAD4, SMAD7, SMARCA5, SMARCC1, SMCHD1, SMG1, SMIM12, SMIM13, SMNDC1, SMOX, SMS, SMTN, SMURF1, SNAI2, SNIP1, SNN, SNRPB, SNRPG, SNTB2, SNU13, SNX9, SOAT1, SOCS2, SOCS4, SOCS5, SOD2, SOD3, SON, SORBS1, SOS2, SOWAHC, SOX4, SOX7, SOX8, SP3, SPAG9, SPARCL1, SPART, SPATA13, SPEN, SPHK1, SPIN1, SPIRE1, SPPL3, SPRED1, SPRED2, SPRY2, SPSB1, SPTSSA, SQSTM1, SRC, SRF, SRGN, SRL, SRM, SRP19, SRPRB, SRRM2, SRRT, SRSF1, SRSF10, SRSF2, SRSF4, SRSF6, SRSF9, SSBP3, SSH1, SSU72, ST3GAL1, STAG1, STARD13, STARD7, STAT3, STAU1, STC1, STIP1, STK17A, STK24, STK4, STK40, STOM, STRAP, STT3B, STX18, STX3, STX4, STX6, SULF2, SUN1, SUPT16H, SUPV3L1, SURF4, SUSD6, SUZ12, SVIL, SYNCRIP, SYNJ2, SYNM, SYNPO2, SYPL1, SZRD1, TAB2, TAC1, TACC1, TACC2, TACSTD2, TAF13, TAF1D, TAF4B, TAF7, TAGLN, TAGLN2, TANC1, TAOK1, TAPT1, TARDBP, TARS1, TASOR2, TBC1D1, TBC1D15, TBC1D9, TBX3, TCERG1, TCIM, TCP1, TDRP, TENT4A, TENT4B, TENT5A, TERF2IP, TET3, TEX10, TEX2, TFAM, TFAP2C, TFB2M, TFDP1, TFE3, TFF3, TFRC, TGFB1, TGFB2, TGFB3, TGFBR1, TGIF1, TGIF2, TGM2, THAP11, THAP12, THAP2, THBD, THBS1, THBS2, TIGAR, TIMM10, TIMM17A, TIMM23, TIMM8A, TIMP2, TIMP3, TIPARP, TJP1, TKT, TLCD3A, TLE1, TLE3, TLE4, TLNRD1, TM4SF1, TM9SF3, TMBIM6, TMED5, TMED7, TMEM100, TMEM120B, TMEM123, TMEM158, TMEM165, TMEM248, TMEM33, TMEM38B, TMEM41B, TMEM47, TMEM64, TMEM65, TMEM70, TMOD1, TNC, TNFAIP3, TNFAIP6, TNFRSF10B, TNFRSF12A, TNFRSF1A, TNIP1, TNKS2, TNPO1, TNS1, TOB1, TOB2, TOMM20, TOMM40, TOMM70, TOP1, TOPORS, TOR1AIP1, TOX4, TP53BP2, TP53INP2, TP53RK, TPBG, TPM1, TPM2, TPM4, TPT1, TRA2B, TRAF3, TRAF4, TRIB1, TRIM28, TRIM33, TRIM44, TRIM8, TRIM9, TRIP12, TRIR, TRMT10C, TRMT6, TSC22D1, TSC22D2, TSHZ1, TSHZ3, TSKU, TSPAN5, TSPYL1, TSPYL2, TSR1, TUBA1B, TUBA1C, TUBB2A, TUBB4B, TUBB6, TUSC2, TWIST2, TWSG1, TXLNG, TXN, TXNRD1, U2AF2, UAP1, UBA2, UBALD1, UBALD2, UBAP1, UBASH3B, UBE2A, UBE2B, UBE2D1, UBE2D2, UBE2D3, UBE2F, UBE2G1, UBE2H, UBE2J1, UBE2K, UBE2N, UBE2Q2, UBE2QL1, UBE2R2, UBE2S, UBE2Z, UBE3A, UBIAD1, UBL3, UBP1, UBQLN1, UBQLN2, UBR1, UBR5, UBTD2, UCK2, UFM1, UGCG, UGDH, ULK4, UPP1, URB2, URI1, USP10, USP12, USP14, USP3, USP31, USP34, USP36, USP38, USP47, USP7, USP9X, UTP11, UTP18, UTP25, UTP3, UTP4, UTP6, VAPA, VASN, VASP, VCL, VCP, VCPIP1, VCPKMT, VDAC1, VDR, VEGFA, VEZF1, VIM, VMP1, VPS37B, WAC, WAPL, WASL, WBP11, WDR1, WDR26, WDR3, WDR43, WDR45B, WDR47, WDR74, WDR82, WEE1, WFDC2, WHRN, WNK1, WNT16, WRNIP1, WSB2, WTAP, WWTR1, XBP1, XRN2, XYLT1, YAF2, YAP1, YARS1, YBX1, YBX3, YES1, YOD1, YPEL2, YPEL5, YRDC, YTHDC1, YTHDF1, YTHDF2, YTHDF3, YWHAB, YWHAE, YWHAG, YWHAH, YWHAQ, YWHAZ, YY1, ZBTB1, ZBTB10, ZBTB11, ZBTB2, ZBTB21, ZBTB38, ZBTB4, ZBTB44, ZBTB7A, ZC3H11A, ZC3H12A, ZC3H12C, ZC3H15, ZC3HAV1, ZCCHC12, ZCCHC14, ZCCHC2, ZCCHC24, ZCCHC3, ZDBF2, ZEB1, ZEB2, ZFAND5, ZFP36L1, ZFP36L2, ZFP91, ZFR, ZFTA, ZFX, ZHX2, ZMAT2, ZMIZ1, ZMYND11, ZNF121, ZNF146, ZNF207, ZNF263, ZNF267, ZNF275, ZNF281, ZNF317, ZNF331, ZNF451, ZNF469, ZNF503, ZNF516, ZNF529, ZNF593, ZNF614, ZNF639, ZNF644, ZNF655, ZNF703, ZNF770, ZNF800, ZNFX1, ZNRF2, ZPR1, ZRANB1, ZSWIM4, ZSWIM6

Column: lnac037_suppl_Supplementary_Table_S3.xlsx-scMarker-Mesothelial_cell_ADIRF_high
Genes (1832): AADAC, AADACL2, AAMDC, AASDHPPT, ABCB1, ABHD14B, ABHD5, ABO, ABRACL, ACAA2, ACADM, ACADSB, ACAT1, ACP1, ACSL4, ACSL5, ACTR3, ADAM15, ADAMTS1, ADAMTS9, ADGRA3, ADGRG6, ADH1B, ADH5, ADI1, ADIRF, ADSS2, AFDN, AGA, AGTRAP, AHNAK2, AHR, AIG1, AIMP1, AJUBA, AK3, AK4, AK6, AKAP9, AKR1A1, ALAD, ALDH1A2, ALDH1A3, ALDH2, ALDH3A2, ALDH3B1, ALDH9A1, ALDOA, ALG14, ALG5, ALKBH2, ALKBH3, ALOX15, AMD1, AMOTL2, AMZ2, ANAPC10, ANAPC13, ANAPC16, ANAPC4, ANG, ANGPTL2, ANGPTL7, ANKRD29, ANKRD33B, ANXA1, ANXA2, ANXA3, ANXA4, ANXA7, ANXA8, ANXA8L1, ANXA9, AOPEP, AOX1, AP1M2, APEX1, APH1A, API5, APIP, APLP2, APOBEC3C, APOBEC3G, APOL1, APOL6, APOM, APRT, AQP1, AQP3, AQP9, ARAP2, AREG, ARF4, ARFGEF3, ARG2, ARGLU1, ARHGAP18, ARHGAP28, ARHGAP29, ARHGAP44, ARHGAP5, ARID5B, ARL1, ARL14EP, ARL16, ARL2, ARL2BP, ARL3, ARL4A, ARL4D, ARL6IP5, ARL6IP6, ARLN, ARMCX1, ARPC2, ARPC3, ARPC5, ARRB2, ARRDC4, ARV1, ASAH1, ASPHD1, ASS1, ATAD1, ATAD3C, ATF3, ATL1, ATP1B1, ATP2B1, ATP5F1A, ATP5F1C, ATP5MC1, ATP5MC2, ATP5MC3, ATP5ME, ATP5MF, ATP5MG, ATP5MJ, ATP5MK, ATP5PB, ATP5PD, ATP5PF, ATP5PO, ATP6V0E1, ATP6V1D, ATP6V1E1, ATP7B, ATRAID, ATXN10, AUH, B2M, B4GALT4, B9D1, BACE1, BAD, BANF1, BBS2, BCAP31, BCAR3, BCAS1, BCCIP, BCHE, BCL2L13, BCL3, BCO2, BDH2, BDKRB1, BECN1, BET1, BEX2, BEX4, BEX5, BHLHE40, BICC1, BICDL1, BIRC3, BIVM, BKGD, BLOC1S1, BLOC1S2, BLVRA, BLVRB, BNC1, BNC2, BOLA3, BORCS7, BRD2, BRK1, BSG, BST1, BTF3, BTF3L4, BTG2, BTN3A2, BTN3A3, BUD23, BUD31, BZW1, C11orf58, C12orf57, C15orf40, C19orf33, C1D, C1GALT1, C1GALT1C1, C1R, C1RL, C1S, C2, C2orf76, C3, C4BPA, C4orf36, C5orf15, C6orf62, C8orf88, C9orf78, CA11, CA9, CALB2, CALCOCO1, CALD1, CALM2, CAMLG, CANX, CAP2, CAPG, CAPN2, CAPZA2, CARD16, CARHSP1, CARNS1, CASP1, CASP4, CASP6, CASP7, CASP8, CAST, CAV1, CAV2, CAVIN2, CBY1, CCBE1, CCDC122, CCDC25, CCDC28A, CCDC51, CCDC59, CCDC69, CCDC80, CCDC85C, CCDC90B, CCL2, CCL4L2, CCN1, CCNDBP1, CCNG1, CCNL1, CCNYL1, CD151, CD200, CD46, CD47, CD58, CD74, CD83, CD9, CDC123, CDC42, CDCA7L, CDH3, CDK2AP2, CDK7, CDKN1A, CDON, CEBPZOS, CELF2, CENATAC, CENPW, CEP15, CEP20, CEP290, CERS2, CETN2, CETN3, CFAP20, CFAP36, CFAP68, CFB, CFH, CFI, CFL2, CGN, CGNL1, CGRRF1, CHAC1, CHCHD5, CHCHD6, CHI3L1, CHMP2A, CHMP2B, CHMP3, CHMP5, CHP1, CHTF8, CHURC1, CIAO2A, CIART, CIB1, CIMAP3, CIRSR, CISD1, CITED2, CLDN1, CLDN15, CLIC1, CLIC3, CLIC5, CLIP4, CLNS1A, CLU, CLYBL, CMAS, CMBL, CMC1, CNIH1, CNIH4, CNOT7, CNPY2, COA1, COA3, COA4, COA6, COA8, COBL, COBLL1, COL8A1, COMMD1, COMMD10, COMMD3, COMMD6, COMMD8, COMMD9, COPS2, COPS3, COPS4, COPS5, COPZ1, COX14, COX16, COX17, COX4I1, COX5B, COX6A1, COX6B1, COX6C, COX7A2L, COX7B, COX7C, COX8A, COXFA4, CPA4, CPB1, CPE, CPNE3, CPVL, CRBN, CREBL2, CRIM1, CRIP1, CRIPT, CRLS1, CRYZ, CRYZL1, CSDE1, CSGALNACT1, CSNK2B, CSRNP1, CST6, CSTA, CTNNAL1, CUEDC2, CUTA, CWC15, CWC25, CXADR, CXCL1, CXCL16, CXCL2, CXCL6, CYB5A, CYB5D2, CYB5R2, CYBRD1, CYCS, CYP20A1, CYP27A1, CYP2J2, CYP39A1, CYP3A5, CYSTM1, DAB2, DAD1, DAPK1, DARS1, DAXX, DAZAP2, DCAF6, DCBLD2, DCTN3, DCTN6, DDB2, DDIT3, DDOST, DDT, DDX1, DDX18, DDX3X, DDX3Y, DDX46, DDX5, DECR1, DECR2, DEPTOR, DERA, DERL2, DGUOK, DHCR24, DHODH, DHRS1, DHRS12, DHRS4L2, DHRS7, DIPK1A, DLD, DMAC1, DMAC2L, DMKN, DNAJA1, DNAJB4, DNAJB9, DNAJC19, DNAJC22, DNALI1, DNASE1L1, DNASE2, DNPH1, DOCK11, DPCD, DPH5, DPH6, DPM1, DPM3, DPP4, DPY30, DPYD, DPYS, DRC11, DRC12, DRG1, DSC2, DSC3, DSG2, DSP, DTNA, DTWD1, DUSP1, DUSP2, DUSP23, DUSP6, DYNC2LI1, DYNLRB1, DYNLRB2, DYNLT1, DYRK4, EAPP, EBNA1BP2, ECH1, ECHDC1, ECHDC2, ECHS1, ECI2, ECM2, EDEM2, EDF1, EEF1A1, EEF1B2, EEF1D, EEIG2, EFEMP1, EFHC1, EFNA1, EFNA5, EFNB2, EFNB3, EGFL6, EGLN3, EGR1, EGR2, EGR3, EIF1, EIF1AY, EIF2A, EIF2B1, EIF2D, EIF3D, EIF3E, EIF3H, EIF3I, EIF3K, EIF3M, EIF4A2, EIF4B, EIF5, EIF5A2, ELMOD2, ELOC, ELOVL1, ELP5, EMB, EMC2, EMC3, EMC4, ENPP4, ENPP5, ENSA, ENY2, EPHA2, EPHB6, EPHX1, ERAP2, ERG28, ERGIC2, ERGIC3, ERH, ERP29, ERP44, ERRFI1, ESD, ESF1, ETFA, ETFB, ETFRF1, EVA1C, EXOC1, EXOSC5, EZR, F11R, FABP5, FAHD1, FAM110C, FAM133B, FAM13C, FAM162A, FAM177A1, FAM204A, FAM221A, FAM228B, FAM3B, FAM3C, FARSB, FAS, FAU, FBXL5, FBXO2, FBXO25, FBXO8, FCF1, FCMR, FEZ2, FGF1, FGF9, FGFR1OP2, FIS1, FKBP11, FKBP1A, FKBP2, FLRT2, FLRT3, FMOD, FOS, FOSB, FPGS, FRA10AC1, FRAS1, FRG1, FRMD4B, FSAF1, FTH1, FUCA1, FUNDC1, FXYD1, FXYD5, FZD6, GABRB2, GADD45A, GADD45B, GALK2, GALNT15, GALNT18, GALNT9, GAS1, GATA6, GBP1, GBP2, GBP3, GCA, GCNT1, GEMIN8, GET1, GFPT2, GGCT, GGNBP2, GGPS1, GHITM, GINM1, GJA1, GLI3, GLO1, GLOD4, GMFB, GMPR, GMPR2, GNG11, GNG5, GOLGA8B, GOLM1, GOLPH3L, GPX1, GRAMD1C, GRB7, GSAP, GSDME, GSKIP, GSTK1, GSTM3, GSTM4, GSTZ1, GTF2A2, GTF2B, GTF2F2, GTF2H5, GTF3C6, GYPC, H1-2, H3-3B, H6PD, HACD4, HADHB, HAND2, HAS1, HAX1, HBP1, HCFC1R1, HDAC1, HDDC2, HEBP1, HEG1, HERPUD1, HHIP, HIBADH, HIBCH, HIGD1A, HIGD2A, HIKESHI, HINT1, HINT2, HINT3, HLA-A, HLA-B, HLA-C, HLA-E, HLA-F, HMCES, HMGN2, HMGN3, HMSD, HNMT, HNRNPDL, HNRNPH2, HOXB7, HP, HPF1, HPR, HS2ST1, HSBP1, HSBP1L1, HSD17B11, HSD17B12, HSD17B4, HSD17B6, HSD17B8, HSDL2, HSP90B1, HSPA2, HSPA5, HSPA8, HSPB7, HSPB8, HTRA1, IAH1, ICAM1, ICAM4, ID1, ID2, ID3, ID4, IDNK, IER2, IER3, IER5, IFI16, IFI27, IFI27L2, IFI35, IFI44, IFI6, IFIT1, IFIT3, IFITM1, IFITM2, IFITM3, IFNAR1, IFRD1, IFT22, IFT25, IFT38, IFT43, IFT57, IFT74, IFTAP, IGBP1, IGFL2, IK, IL16, IL18, IL1R1, IL1RAP, IL20, IL6, IL6ST, IMMP1L, IMMP2L, IMPDH2, ING1, INMT, INO80C, IRF1, ISCA2, ISCU, ISOC2, ITGAE, ITGB1BP1, ITGB8, ITLN1, ITLN2, ITPA, JAGN1, JKAMP, JUN, JUNB, KARS1, KBTBD3, KCNA4, KCNT2, KCTD14, KDR, KGD4, KIAA1143, KIAA1191, KIF21A, KIF22, KIF9, KIFAP3, KLF10, KLF2, KLF4, KLF5, KLF6, KLHL4, KLK10, KLK11, KLK5, KLK7, KLK8, KRCC1, KRT18, KRT19, KRT7, KRT8, KRTCAP2, KTN1, KYAT3, LAMA4, LAMB1, LAMTOR2, LAMTOR3, LAMTOR4, LAMTOR5, LAP3, LARP7, LAYN, LEPROT, LEPROTL1, LETM2, LETMD1, LGALS2, LGALS3, LGALS3BP, LGALS8, LIMA1, LLPH, LMAN1, LMAN2, LMBRD1, LPAR5, LRATD2, LRP11, LRP2, LRRC1, LRRC42, LRRN4, LSAMP, LSM1, LSM10, LSM3, LSM5, LSM8, LSR, LTA4H, LXN, LY6E, LYPLAL1, LYRM1, LYRM2, LZTFL1, MAF, MAL2, MANBAL, MAOB, MAP1LC3B, MAP3K12, MAP3K13, MAP3K8, MAPK14, MAPK3, MAST4, MAT2B, MAX, MBIP, MBNL3, MCEE, MCTP2, MCTS1, MCUB, MDH1, MEAF6, MED11, MED7, MEIS1, MEIS2, MET, METAP2, METTL21A, METTL25, METTL5, MFSD1, MGARP, MGMT, MGP, MGST1, MGST2, MGST3, MICOS13, MIDN, MIEN1, MIF, MIF4GD, MINDY2, MITD1, MKKS, MLF1, MMAB, MMADHC, MMEL1, MMP28, MNAT1, MOCS2, MORN2, MOSPD2, MPC1, MPDZ, MPHOSPH6, MPHOSPH8, MPV17, MRGPRF, MRPL11, MRPL13, MRPL15, MRPL16, MRPL18, MRPL2, MRPL20, MRPL21, MRPL22, MRPL24, MRPL32, MRPL33, MRPL35, MRPL39, MRPL40, MRPL45, MRPL47, MRPL48, MRPL49, MRPL51, MRPL52, MRPL54, MRPL57, MRPS15, MRPS16, MRPS18B, MRPS18C, MRPS21, MRPS23, MRPS28, MRPS31, MRPS33, MRPS35, MRPS7, MRPS9, MSLN, MST1, MT-ATP6, MT-ATP8, MT-CO1, MT-CO2, MT-CO3, MT-CYB, MT-ND1, MT-ND2, MT-ND3, MT-ND4, MT-ND4L, MT-ND5, MT-ND6, MT1E, MT1F, MT1M, MT2A, MTIF2, MTIF3, MTMR12, MTUS1, MUC16, MUS81, MVP, MX1, MXRA7, MYADM, MYC, MYCBP, MYL12A, MYL12B, MYL6, MYO5A, MYRF, N4BP2L1, N4BP2L2, NAA20, NAA38, NABP1, NACA, NAE1, NALF1, NAMPT, NAXE, NBDY, NBR1, NCBP2, NCK1, NCOA7, NDFIP2, NDUFA1, NDUFA10, NDUFA12, NDUFA2, NDUFA3, NDUFA5, NDUFA8, NDUFA9, NDUFAF1, NDUFAF3, NDUFAF4, NDUFB1, NDUFB10, NDUFB2, NDUFB3, NDUFB4, NDUFB5, NDUFB6, NDUFB7, NDUFB8, NDUFB9, NDUFC1, NDUFC2, NDUFS4, NDUFS5, NDUFS8, NECTIN2, NEDD8, NEK5, NEK7, NELL1, NELL2, NEU1, NFKBIA, NFKBIZ, NFU1, NGF, NGLY1, NHERF1, NHP2, NHSL3, NIFK, NIPSNAP2, NIT2, NME5, NME7, NMI, NMRK1, NNMT, NOAZFP, NOPCHAP1, NPC2, NPM1, NPNT, NQO1, NR2F1, NR4A1, NR4A2, NRG4, NSA2, NSG1, NSMCE1, NSRP1, NT5C3A, NT5DC1, NTNG1, NTPCR, NUCB2, NUDCD1, NUDCD2, NUDT2, NUDT5, NUDT7, NUP37, NUPR1, OARD1, OAS1, OAT, OAZ2, OBSL1, OCIAD1, OCIAD2, ODAD2, ODC1, OFD1, OGFRL1, OGN, OLA1, OLFML1, OMA1, OMD, OPTN, ORC4, ORMDL1, ORMDL2, OSER1, OSGIN2, OSR1, OST4, OSTC, PABPC1, PAIP2, PALMD, PAPPA, PAPSS2, PARD6B, PARK7, PARP3, PARP4, PARP9, PATJ, PAWR, PCBD1, PCF11, PCMTD2, PCNP, PCOLCE2, PDCD10, PDCD4, PDCD5, PDCD6, PDCL3, PDE8B, PDGFD, PDHB, PDLIM1, PDLIM3, PDLIM5, PDPN, PDZD11, PDZD2, PDZK1IP1, PEF1, PERP, PET100, PEX19, PEX2, PEX3, PEX5L, PFDN4, PFDN5, PFDN6, PFKM, PGM2, PHB1, PHYHD1, PIGB, PIGBOS1, PIGC, PIGF, PIGP, PIK3IP1, PIM1, PIN4, PINLYP, PISD, PJA2, PKD2, PKHD1L1, PKP2, PLA2G2A, PLAAT3, PLAAT4, PLAAT5, PLCB1, PLEK2, PLEKHA4, PLEKHG3, PLGRKT, PLIN2, PLK2, PLLP, PLP2, PLPBP, PLRG1, PLSCR4, PMAIP1, PMF1, PMPCB, PMVK, PNKD, PNN, PNPLA4, PNRC1, PNRC2, PODXL, POLG2, POLR2I, POLR2J, POLR2K, POLR2L, POLR3K, PON2, PPA1, PPA2, PPCS, PPHLN1, PPIB, PPIG, PPIL1, PPIL3, PPIL4, PPL, PPP1R10, PPP1R13L, PPP1R15A, PPP1R15B, PPP1R16A, PPP1R21, PPP1R7, PPP4R3B, PPWD1, PQBP1, PRDX1, PRDX2, PRDX3, PRDX5, PRDX6, PRELID3B, PREPL, PRG4, PRKCI, PROCR, PROS1, PRR13, PRR15, PSENEN, PSMA2, PSMA3, PSMA4, PSMA5, PSMB1, PSMB2, PSMB3, PSMB7, PSMB8, PSMB9, PSMC2, PSMC5, PSMC6, PSMD10, PSME1, PSME2, PSMG2, PSMG4, PSORS1C1, PTER, PTGDS, PTGER3, PTGIS, PTGR1, PTGS1, PTK2B, PTMA, PTPN13, PTPN2, PTPRF, PTPRQ, PTPRZ1, PTRHD1, PTTG1IP, PUM3, PUS3, PYCARD, PYGL, PYM1, PYURF, QTRT1, RAB11A, RAB11FIP1, RAB13, RAB2A, RAB9A, RABGAP1L, RABGGTB, RACK1, RAD23B, RAD50, RAET1E, RAET1G, RAMP1, RANBP9, RANGRF, RARRES1, RARRES2, RASSF3, RASSF7, RBBP6, RBIS, RBM11, RBM25, RBM3, RBM39, RBM47, RBM7, RBMX, RBMX2, RBP4, RBP7, RBX1, RCHY1, RDH10, REC8, REEP1, REG3G, RERG, RETREG1, RGL1, RGS16, RGS4, RGS9, RHOB, RHOU, RIC3, RIPK2, RNF13, RNF14, RNF181, RNF7, RNH1, ROBO3, ROM1, RORC, RPA2, RPA3, RPAIN, RPL10, RPL10A, RPL11, RPL12, RPL13, RPL13A, RPL14, RPL15, RPL18, RPL18A, RPL19, RPL21, RPL22, RPL22L1, RPL23, RPL23A, RPL24, RPL26, RPL26L1, RPL27, RPL27A, RPL28, RPL29, RPL3, RPL30, RPL31, RPL32, RPL34, RPL35, RPL35A, RPL36, RPL36A, RPL36AL, RPL37, RPL37A, RPL38, RPL39, RPL4, RPL41, RPL5, RPL6, RPL7, RPL7A, RPL8, RPL9, RPLP0, RPLP1, RPRD1B, RPRM, RPS10, RPS11, RPS12, RPS13, RPS14, RPS15, RPS15A, RPS16, RPS17, RPS18, RPS19, RPS20, RPS21, RPS23, RPS24, RPS25, RPS26, RPS27, RPS27A, RPS27L, RPS28, RPS29, RPS3, RPS3A, RPS4X, RPS4Y1, RPS5, RPS6, RPS6KA3, RPS7, RPS8, RPS9, RPSA, RPSA2, RSL1D1, RSL24D1, RSPO1, RSPO3, RSRC2, RSRP1, RTF2, RTL8A, RTN3, RTP4, RTRAF, RWDD1, S100A10, S100A16, S100A6, SAP18, SARAF, SAT1, SAT2, SBDS, SBSPON, SCCPDH, SCEL, SCFD1, SCOC, SCP2, SDC4, SDCCAG8, SDHAF4, SDHB, SDHC, SDHD, SEC11A, SEC11C, SEC22A, SEC23B, SEC61B, SEC61G, SEC62, SELENBP1, SELENOF, SELENOH, SELENOK, SELENOP, SELENOT, SEMA3B, SEMA3C, SEMA5A, SEMA6D, SERGEF, SERINC3, SERP1, SERPINB6, SERPINB8, SERPING1, SERTAD1, SERTAD3, SERTM1, SEZ6L2, SF3B5, SF3B6, SFT2D1, SGK1, SGMS2, SGO2, SH2D4A, SH3GLB1, SH3YL1, SHISA5, SHTN1, SIRT5, SKAP2, SKIC8, SKP1, SLAIN1, SLC16A1, SLC16A4, SLC18B1, SLC19A3, SLC20A1, SLC22A5, SLC25A25, SLC25A26, SLC25A4, SLC28A3, SLC30A9, SLC31A2, SLC33A1, SLC35A1, SLC35F5, SLC38A2, SLC39A8, SLC40A1, SLC48A1, SLC4A4, SLC50A1, SLC6A6, SLC7A2, SLFN11, SLFN5, SLIRP, SLPI, SLU7, SMARCA2, SMDT1, SMIM19, SMIM20, SMIM26, SMIM30, SMIM7, SMPD3, SMTNL2, SMUG1, SNAI1, SNAP23, SNAP47, SNAPC5, SNAPIN, SNCA, SNCG, SNRPB2, SNRPC, SNRPD2, SNRPG, SNW1, SNX2, SNX5, SNX6, SOCS3, SOD1, SOD2, SORBS2, SOX6, SP100, SPACA9, SPAG16, SPATS2L, SPCS1, SPCS2, SPRY1, SPTAN1, SPTSSA, SQOR, SREK1IP1, SRI, SRP54, SRP9, SRSF3, SRSF5, SRSF7, SSB, SSBP1, SSR2, SSR4, ST13, ST3GAL5, ST6GAL1, STAP2, STAT1, STAT3, STAT6, STAU2, STEAP1, STEAP2, STIM2, STK26, STMN3, STMP1, STT3B, STX11, STX7, STX8, STXBP3, SUCLA2, SUCLG1, SUCLG2, SUCO, SULF1, SULF2, SULT1A1, SUMF2, SUMO1, SUPT4H1, SVIP, SWI5, SYCE1L, SYF2, SYPL1, SYT17, SYT4, TAF11, TAF1D, TAF9, TAF9B, TAGLN2, TANK, TAPBPL, TATDN1, TAX1BP1, TBC1D2B, TBCA, TCAIM, TCEA3, TCEAL1, TCEAL2, TCEAL3, TCEAL4, TCEAL6, TCEAL8, TCEAL9, TCTN1, TENT5C, TEX264, TFB2M, TFPI2, TFRC, TGM1, TGM2, THAP4, THEM4, THOC7, THYN1, TIMM10, TIMM17A, TIMM21, TIMM9, TIMMDC1, TIMP1, TIPARP, TJP1, TJP2, TM2D1, TM2D2, TM2D3, TM4SF1, TMA16, TMA7, TMBIM4, TMC5, TMCO1, TMED10, TMED2, TMED5, TMEM107, TMEM123, TMEM126A, TMEM126B, TMEM128, TMEM138, TMEM147, TMEM14A, TMEM14B, TMEM14C, TMEM176A, TMEM176B, TMEM179B, TMEM18, TMEM192, TMEM205, TMEM218, TMEM219, TMEM230, TMEM243, TMEM245, TMEM255A, TMEM256, TMEM258, TMEM37, TMEM42, TMEM43, TMEM50A, TMEM50B, TMEM59, TMEM60, TMEM69, TMEM87B, TMEM8B, TMEM9, TMEM91, TMEM98, TMEM9B, TMPRSS3, TMSB4X, TMT1A, TMX4, TNFAIP3, TNFAIP8, TNFRSF10D, TNFRSF11B, TNFRSF21, TNFSF10, TNFSF13B, TNFSF14, TNNT1, TOB1, TOM1L1, TOMM20, TOMM7, TOR1AIP2, TPBG, TPD52, TPD52L1, TPM1, TPM2, TPM3, TPRG1, TPRKB, TPT1, TRA2B, TRAF3IP2, TRAF5, TRAM1, TRAPPC1, TRAPPC2B, TRAPPC2L, TRAPPC3, TRAPPC6A, TRIB1, TRIM21, TRIM38, TRIP4, TRIQK, TRMT11, TRMT112, TRNP1, TRPM3, TSC22D1, TSG101, TSLIG1, TSNAX, TSPAN2, TSPAN3, TSPAN31, TSPAN4, TSPAN7, TSPO, TSPYL1, TSPYL2, TSR2, TST, TSTD1, TTC1, TTC8, TUBA1C, TUFT1, TVP23B, TXN, TXN2, TXNDC12, TXNDC17, TXNDC9, TXNIP, TZMP1, UBA52, UBC, UBE2L3, UBE2L6, UBE2V2, UBL5, UBXN4, UBXN8, UFC1, UFSP2, UGP2, ULK2, UNC50, UPF2, UPK1B, UPK3B, UQCR10, UQCR11, UQCRB, UQCRC2, UQCRH, UROD, USP16, UXT, VAMP2, VAMP3, VAMP5, VAMP8, VAPA, VCAM1, VCF2, VDAC3, VEZT, VGLL3, VIPR2, VLDLR, VMA22, VPS29, VSIG2, VSIR, VTA1, VTN, VWA5A, WARS1, WASHC3, WDPCP, WDR45, WDR83OS, WDSUB1, WFDC2, WNT2B, WSB1, WT1, WWC1, WWC2, XBP1, XPA, YBX3, YME1L1, YPEL5, YWHAZ, ZBED11, ZC2HC1A, ZC3H12A, ZCRB1, ZDHHC4, ZFAND1, ZFAND6, ZFP36, ZFP36L1, ZFP36L2, ZFPM2, ZFYVE21, ZMAT2, ZMYM4, ZNF226, ZNF277, ZNF32, ZNF331, ZNF395, ZNF480, ZNF676, ZNF706, ZNG1A, ZNHIT3, ZNRD2, ZSCAN31
